Paper: PMC10869266
Source: Rummagene, which extracts columns of genes from supplementary tables. Genes are given as human symbols even where the study used another organism, and not in the table's order.

Column: mmc1.xlsx-iBAQ_values-name
Genes (1536): TRAPPC9 ME1 ECH1 RPL31 MYO6 LSM14A ATP5F1A NUCLEOLIN SEPTIN5 ZBTB20 RAB31 KRT13 MTCH2 TMED2 HDLBP TUBA1B TOLLIP PIN1 KPNB1 ELOC RAP1GDS1 SRSF5 USP39 RBM8A ATP8A1 DSP DYNC1I1 PTPRF RPL17 YWHAZ RPL15 STRN4 CUL1 MYL12A EIF3B MYH14 FUCA1 ATP2A2 KIF3A FASN NLGN2 PSMA3 CFL1 RAB2A SF3A2 NOMO1 ACTG1 STOML2 PTGFRN SCAMP1 RPL30 PKM PRDX2 LARP4 UBL5 RPL5 ARPC1A EIF3D SRPK1 PGAM5 RANBP9 PTGES3 SUB1 ROGDI MCCC2 SEC23A RPN1 UGGT1 RPS12 CCT7 G3BP2 RPS23 GPM6B CCT3 KRT16 SFXN5 PLEC CDC5L PSMD1 XRCC1 SEC61G GDI1 BRIX1 RPL11 SFXN1 PGAM2 DHX30 KTN1 CS PRPF19 CNOT1 IGSF3 CYRIA DOCK3 KIF1A YARS1 CELF1 USP46 ARPIN-AP3S2 SFN ACSL6 PRP4K PSME1 FARSB MRTO4 ENO3 NDUFAF4 DNPEP TP53BP1 NPTN MARCKSL1 PCDHGC3 SLMAP ANAPC5 RAB3D DLD RPS4X SERPINE2 GET3 USP9X ATP5F1B ATP6V0D2 FBL MAPRE2 SF3B2 H3C15 CASP14 VAPB LARP4B DYNC1I2 DAB2IP CDS2 ATL1 ADD2 FARP1 PSMB7 RHOB CAPN2 DCTN1 ACTBL2 H1-2 COPB1 RBM39 AHCY KCNMA1 NOP2 FUS LGSN COPB2 GRM5 SLC17A7 TECR PPIE GNB1 SPTBN1 ALDH1L1 UPF1 TTYH3 KIF5C VANGL2 RPS5 ASPHD2 PHB1 SRSF2 GABRA3 RPL9 BPTF NSF PSMB5 CPE TMEM43 ALDH18A1 CMPK1 BRK1 CAP1 VAT1 ALDOC DPYS RAB6B SH3GLB2 SF3B4 ACTB ELAVL2 SSR1 AP2S1 KLK11 ATP6V1C1 IST1 RPS13 MRPL38 GLDC RTRAF LSG1 MYO1B RNPS1 GK ATP6V1E1 MPC2 ALCAM ARGLU1 ACADL PGK1 PLBD2 RPL18 TWF1 LTA4H ATP5ME MARK1 GPD2 VDAC3 CDH13 LIN7A PRRC2C KPNA1 NOP56 DST A2M CAPZB G6PD BCL9 SYT5 BZW2 CAV1 DOP1A RPS27L EDNRA SLC6A11 PSMD8 SRSF1 PGRMC1 YBX1 DHPS CHMP3 PLXNA2 AGO2 NOVA1 RPN2 PABPC1 GTPBP4 SLC2A1 AP2B1 CADM1 NAPB ZFR EEF1A2 BIN1 NCKAP1 DCTN2 AP2A2 PDHB RPS29 CCT5 CAND1 MRPL4 GRIA2 NEFH SLC25A1 CLASP1 DKC1 SLC27A1 MRPL48 PSMA2 GIT1 FH TOMM70 PRKAR2A GAPVD1 COPS5 STOM SPTAN1 SCN2A DDX19A PCDH1 ATP6V0D1 HNRNPUL1 SCN3A STAU2 AQR PRKACA RPL35 HDAC2 NMD3 TF NDUFA10 PARP4 SDCBP CNOT10 HNRNPK RPL12 HEXA STRN KPNA4 GPI OPA1 RAB5C TOM1L2 PNO1 PDCD6IP RPS24 RTN1 MACROH2A1 TKT MRPL46 AIFM1 HNRNPL ATAD1 AMPD2 MKNK1 CACNA2D2 CADM4 RPL10A CALR YBX3 UBR5 WDR47 TLN2 H3-3B DDX3X NUP210 PEX11B MRPL22 S100A13 GLS HSPA8 ACTN4 ILF2 SEPTIN6 PCBP1 SNX6 RASGRP2 NDUFS3 TENM3 ANKRD46 PCCB AP3B2 EMC1 ZNF585B PSMD5 MAP4K4 SRP72 DOCK7 PRXL2A UGP2 VTN MAPT RPS15 AP1M1 NMT1 CSNK2A2 CKAP5 SCAMP3 VCP ANK2 CSPG5 ATP2B1 RPL26 PSMB6 SRPK2 AKAP7 RPL38 EIF3F SRSF7 RPL23A HERC2 NCAM1 SMARCC1 TIMM23B MYEF2 ARPC1B VLDLR HNRNPF WDR91 PSMC1 ACSBG1 EIF4A3 GSN SMU1 PEA15 GCN1 GNG7 PHKA1 MRPS25 GNA11 SDHA CAVIN1 CANX TCP1 EXOC1 DDX6 HNRNPA2B1 SNRPA BRD10 PRPS1 ITGAV REEP5 SPAG9 KIF2A RYR2 SECISBP2L NCAN STMN2 CELF6 GLG1 CXADR MAP1A RELN TBC1D32 SYT11 EXOC4 NLGN3 PSMC2 HK1 SEC22B SND1 CLTC DYNLRB1 MBOAT7 NME1-NME2 CELF2 TRAPPC6B RPL23 GJA1 EXOC7 AKAP8L MRPL14 RPL36 EMC2 SURF4 HYOU1 RPL10 SNRNP40 HTT MRPL24 DDB1 DLG4 CCDC141 MYH9 RALYL PUF60 FLNA NDUFA12 PRDX3 RPL19 RPLP2 ASTN1 LACTB NDUFB8 CAMK2B NFKBIE CAMK2G KCTD12 MED24 BZW1 PRPSAP2 ELAVL3 HSP90B1 PLD3 SBF1 PCBP2 ENY2 UFL1 HSP90AA1 NDUFB3 ATP6AP2 PHF5A CTNNA2 ABHD6 RAB35 PPFIA2 LEPROTL1 AP3M2 SLC38A1 NDRG4 ALDH6A1 U2AF1 SH3GL2 DPYSL3 ATP6V1A ADAM22 GAR1 TUBA4A PSMC3 NONO PPIG RPL8 ABAT ARHGDIA RPS27 FLNC NEMF AIMP2 ARFGEF3 CADM2 IK TUBB2A CAD CYB5R3 HMG20A BCLAF1 SYN1 PPP2R5D SCFD2 CDC23 EEF1E1 LINGO1 LSAMP PSMA4 MAEA HNRNPA1 DHX15 RAB7A RPL4 DARS1 DYNC1LI1 BTBD17 ATP2B4 SPTBN4 RSL24D1 U2AF2 NEFM ITM2C ARL8B RUVBL1 PTPRS OLA1 NTM ACACA TNRC6B BTF3L4 GABBR2 NOVA2 SYN2 HNRNPD DCX RPL14 MYH10 PTBP1 SNRPD3 HNRNPM AARS1 PRSS1 FARSA MRPS9 ATP6AP1 MVP NRXN1 RPS10 RPS14 HSPE1 HNRNPAB RTCB WDR37 CTNNB1 CCDC81 NOS1 ARCN1 HSPA4 MTA1 ELP1 EIF3E TUBA1A ELOB DNM3 RBBP7 PRDX1 DPM1 HGS EIF2S1 UQCRQ HMGB1 LDHA POTEF RPS11 SCAI GNB4 GRIA1 RPL13 RTN4 EPRS1 PACS1 TENM2 USO1 PLPP3 CACNG1 TRA2B MDH1 SLC25A4 SYNGAP1 PSMC5 TNPO2 FXYD6 RPL18A CLASP2 ATP6V1G1 SRSF3 SNRPD2 MSI2 GAD2 TUBB2B HRAS MOB4 NNT ATP5MK DRG1 GNB2 NDUFS2 DNAJA3 ATP6V0A1 GABBR1 RPL3 LRRC59 P4HB RPS17 GNAI3 RPL6 GRM3 CAMK2D NOP58 CCAR2 GPM6A DLAT ARL6IP5 TLN1 CUL5 RAB1A LRRC40 GID8 CYFIP1 PABPN1 SNRNP70 GPC4 SF3A1 ARPC5 SLC25A13 EVI5L EXOC5 EIF3J PLXNA4 ACTN1 L1CAM CAMKV DDX1 DNM1 PHGDH TMSB4X ATP13A1 ERC2 COPG2 MRPL12 MRPL41 IQGAP1 ZNF622 ABCD3 ARF5 NSA2 DYNLL1 EFTUD2 AARS2 PRKRA DBN1 SEPTIN11 BLMH LMNB2 SERBP1 ALDH2 PPP1R9B STUM CORO1C NEDD8 H1-5 CEP170 RUFY3 TPM3 SSR4 YTHDF2 MYO1C IDH3A SLC1A2 HSD17B4 EIF3M CCT6A CNOT9 LUC7L GOLM2 SNRPN MFAP1 TM9SF2 NDUFA13 EXOC6B NDUFA8 NACAD YWHAE SRCIN1 VDAC1 VAMP2 AMPH RPS3A ACTC1 RBBP4 TMED7-TICAM2 MACF1 TARS3 ITGB5 NDUFS1 VSNL1 PDHX RALB SUMO2 SQSTM1 DNAJC5 H3C1 ACSL4 HNRNPH1 TRAPPC3 ATP6V1B2 HSPA5 SNW1 LAMTOR1 PUM2 NUDT21 PSMD11 RBMX GRIN2B SEPTIN7 NDUFA7 PPP3CA KRT6C FRY TMED10 SCAMP5 ARPC2 RPL22 ANXA5 RPSA OGDH PRKAR1A LSM8 EIF4A2 CTNND1 PARP1 KIDINS220 ITFG1 ACTR1A RAB10 CFL2 NEFL GOT2 ACLY MYO5A SCPEP1 COX5A SNU13 SEC13 AGO3 URB2 DDX23 ITM2B EHD1 UCHL1 HNRNPA3 NACA KCMF1 TENM1 GNAQ DPYSL2 PSD3 TRIM28 MACROH2A2 DSG1 SEC61B PHB2 DBT NCBP1 VDAC2 LOC102724200 NARS1 CD44 PANX1 MAP2 ARPC4-TTLL3 TOMM22 TOP2B HNRNPA0 HNRNPR ATP6V1D RPL35A CUL3 MRPL43 BCKDK IPO9 PRPF6 ARMC8 TMEM50B TRA2A MAGOH NUMA1 H2AC20 KLC1 MARCKS YWHAQ H1-4 CORO1A CTNNA1 RPLP1 RPL32 RPS2 BANF1 CCT2 KRAS FLII DGKZ EEF1G CNN3 DNAJA2 BIRC6 MAT2A CAPRIN1 GLB1 PSMD7 POR CAMK2A ITGB1 MRPS14 ATP5F1C NDUFV1 MRPS28 RPS8 KLC2 RPS20 RPS25 SF3B3 AMPD3 TARDBP LRPPRC SYP ATP5PO PSIP1 ARF1 SF3A3 PES1 LMNB1 HNRNPDL EIF6 SLC8A1 AQP4 CAPZA1 EEF2 RPL37A DHX9 MRPL2 OGDHL USE1 XPO1 STXBP1 AADACL2 VPS26B RPS7 RPL27 CALML5 ELAVL1 CTBP1 SNRPB2 NSG1 NFASC GNAS DCLK1 RPS28 ACTR3B PPIL1 PLCB1 UBA1 KRT77 FAM120C EEF1D NAGA MAP1B GYG1 RAB3C EEF1A1 COPA MRPL15 BRMS1L HSPA9 EBNA1BP2 TOP3A CARS1 STRAP RPS15A NAP1L1 PNPLA6 CCDC158 CCDC88A MRPL13 SSBP1 SNRPC DCD PRKACB STIP1 AP2A1 ANAPC1 GNAZ NEDD4 HECTD4 CYC1 APLP2 SNAP25 LRP2 RACK1 PDAP1 EIF4G1 TMEM132A YWHAG PSMD12 SMARCC2 SRSF4 PRPSAP1 S100B DDX3Y CCDC47 ATP2C1 AGPAT4 ETF1 PURG MYL7 SLC25A22 LUC7L3 MOV10 CDC42BPA PDHA1 IDH2 APP PSMC6 NES ATP5PD INA SMARCD1 RPS3 PTK2B CNR1 DDX21 SRRM2 CLINT1 RAP2B DCTN3 SF3B1 HADHB PACSIN1 PSMD14 EIF3C PLXNA1 CAPZA2 FBLL1 CDIPT USP5 CKMT1A EDF1 PURB LUC7L2 NDUFA9 SRP14 GLIPR2 BCAS2 IPO5 XPO7 HP1BP3 SV2A IDH1 PCM1 PSMB8 PSMD6 MRPL16 PRPF38A DNER PTPRO SLC25A5 RPS6 NDUFV2 HNRNPU RPS9 ATP2B2 PSMB1 IFRD1 LMAN1 IDH3B DNAJC10 CASK TSN GABRB3 PLXNB2 PPIA PCYOX1L SKIC8 ASAH1 DNAJC13 RRBP1 SMARCD3 ARHGAP1 PDE2A RPL27A SEPTIN3 CDH2 ADD1 BAG2 WDR7 MRPL19 ERLIN1 SNCB MAPK8IP3 SLC25A29 ETFDH NME1 GANAB UQCRC2 PCCA SNRPA1 HEPACAM KIF5B CPSF6 SLC25A12 SEH1L PSMA5 SERPINH1 LMNA SRSF10 SLC12A5 SLC25A3 H2AZ2 ERMP1 NBEA SNRPG ACIN1 PRMT5 GNG2 VIM IQSEC1 FBXO2 PSMD13 MTCL3 CTSD FKBP1B MRPS22 RABGAP1 NDUFS7 PRPS2 SHMT2 PDCD4 TPI1 EMC7 TNC CACNA2D1 RPL13A RCN2 LONP1 TFG GPHN PURA HSP90AB1 RAB18 CKB COPS2 ARPC5L LTN1 SRSF6 GNAO1 AGO1 LAMTOR5 MRPS35 GYG2 TUBGCP2 DYNLT1 BMS1 MRPL39 TUBB4B OPCML NEO1 CISD1 LLGL1 TARS1 SAP18 KRT72 RBM25 CACNA2D3 ELAVL4 CP SYNM GPRIN1 SF3B6 SKP1 NOB1 MTOR IMPDH2 GATAD2B MBLAC2 PDIA6 MLEC PPP3R1 PIGS EIF3H RPL7 MSANTD3-TMEFF1 CLPX PDCD6 S100A6 ABCF2 SPG11 GLUD1 ACO2 CYFIP2 H2AX SFXN3 RAC1 CHTOP H1-0 PSMB3 AIMP1 MRPL21 ALYREF TUBG1 RAB14 TUBB4A GEMIN2 CALM2 PRPF8 PFKP PSMD2 CHCHD3 STX1B CADM3 LIG3 PGAP1 NDUFS4 THOC7 EMC8 RPS18 CLIP2 KRT1 MRPL49 IMMT ACTR3 COPS4 RRAS2 H4C1 SF3B5 PAICS COXFA4 PSMC4 SLC25A6 EIF5A STT3A ZC3H15 NF1 GPD1L LPCAT1 S100A8 VPS35 ATP2B3 CSE1L MRPS16 GNAI1 NRCAM COPS3 LAMTOR2 S100A16 NDUFB10 MCU NTRK2 PNN ANXA6 DYNC1H1 CD47 SNAP91 PYGB PA2G4 PSMD3 NPEPPS PPP2CA GDI2 DNM1L CDC42 TSG101 RPS21 SNRPE MRPL44 PTN TEP1 NIPSNAP1 PSMB4 APOC3 PPP2R2A KRT9 MRPS10 BTF3 RPL21 GPC1 ENO2 IGF2BP3 UBR4 CORO2B ERLIN2 ERGIC1 DMXL2 GABRG2 MYCBP2 RPL34 PSMA7 NDUFAB1 RAN ATP5F1D H2BC21 DDX39B TMOD2 VGF RAB3A EIF3G TUBB3 DCLK2 CNTN1 ATP6V1H RPS16 ACAD9 YWHAH PPIB BABAM2 RARS1 THRAP3 GNAI2 COPG1 WDR26 PPP1CC MTX2 WDR35 MRPL27 ATXN10 RAP1B PLPPR4 DPYSL4 EIF3K SNRPF ATP1A1 HSPA6 UBE2N MRPS23 FBXO24 RPL7A ACTR1B KRT14 PRKAR1B TFRC NDUFA6 KARS1 GDAP1L1 TM9SF3 MYL6 HSPD1 ITGA6 GPC6 PSMA6 FSCN1 TRAIP WASF1 ACTR2 SDC4 ACOT7 AHNAK PSMB2 RALA NPM1 ALDOA SYNGR1 KIF21B RTN3 PPID SLC1A3 HSPH1 SYT1 LY6H ELMO2 FLG2 LARS1 PFN1 NCAM2 MECP2 SLC25A11 LIMA1 HDGFL2 KRT2 LARP1 CYB5A PKP4 CKAP4 PRKAR2B TUBGCP3 KRT5 TMPRSS5 CLTA CCT4 ITPR2 RPL24 ALDH3A2 SFPQ VPS52 NRXN2 VAC14 FTH1 RTCA ATP1A3 OTUB1 DPP6 MLF2 FLOT1 LTV1 CNIH4 CENPV ATP6V1F RPL36A SMARCB1 VAPA VARS1 HADHA SDHB PYCR1 SRGAP2 SRGAP3 PAK3 TUBB6 PFKM MATR3 ATAD3A GPS1 HERC1 EEF1B2 OCIAD2 EIF2S3 TUBB8 RPL28 MRPL47 TPP2 MRPL30 CSNK2A1 DPY30 PTPRD COPS7B TOP1 CCT6B LRP1 ATAD3B PDZD2 ARHGEF7 FYTTD1 GAPDH AP3D1 FLOT2 SRP54 MIOS H2BC15 RHOA LGI1 FRYL GEMIN5 ERH S100A9 NIPSNAP2 BCKDHA KRT6A EIF2S2 GABARAPL2 PAFAH1B1 MYO18A RPS26 CSTA PPP2R1A MON2 GFAP RPLP0 DDX17 RPL22L1 TUBB1 LDHB DSTN SARNP PCYOX1 GNG3 CLTB YWHAB PRMT1 TRAPPC12 ADRM1 SHFL AP1B1 PTBP2 ENO1 CADPS PRPF40A TUBB NDUFA11 PDIA3 SEC31A RRS1 RELCH DNAJA1 PRDX4 SPTBN2 PPFIA3 SEC61A1 MRPS30 STRBP PREP SEPTIN9 PSMD4 SMPD3 HNRNPH2 EIF3I LSM2 NEGR1 WDR1 G3BP1 VPS13A DCTN4 ACTR10 LAP3 PABPC4 IGSF21 RALY ARFGEF1 BAG6 ATP1B2 EXOC2 FAM120A FLNB GLUL HSPA12A RBFOX1 TUFM PSMA1 GABRA2 RAB21 PPP2R5E SSB KRT10 TPD52 MDH2 RPS27A CPNE2 ILF3 IARS1 CHMP4B DPYSL5 ATP9A EIF3A CORO1B SNRNP200 SLC4A10 GDAP1 DAD1 TBC1D24 RAP2A EBF1 RUVBL2 HUWE1 SAMM50 AGRN TMX4 UBTF SLC25A20 KRT17 OSTC ITPR1 IPO7 EIF3L RAB11B CTTN MRPL11 SNRPD1 AP2M1 DAP3 PC DYNC1LI2 NDUFS8 ECPAS VPS28 SMARCA4 SYNCRIP CDK5RAP3 DDX5 RPS19 MYH11 ACSBG2 SLC4A4 SEC61A2 ELMOD1 CSNK2B CRYAB TRIM2 SARM1 EPHA5 ATP1B1 SCCPDH DDOST COMMD3 VPS35L CCT8 TRIM3 AGPAT1 BDH1 NDUFB6 HNRNPC SRSF11 UQCRC1 TMOD1 GRIN1 TPT1 TTC13 EHD3 NAPA GYS1 ATP1A2 ADGRL3 FAU UFM1 PRKCB SRRM1 H2BC26 SRP68 MRPL23 COPE MAPKAP1 SMARCE1 RAB6A STX1A LETM1 DLST ACTL6B ARPC3 STAU1 NCDN CRMP1

Column: mmc1.xlsx-iBAQ_values-Gene_names; mmc2.xlsx-CHX_Poly_vs_HRN_Poly-Gene_names
Genes (1405): HADHA EIF3D ACTR3B GAPVD1 SPTBN1 AMPD3 ALCAM USO1 LGI1 MRPL22 COPS7B PRPSAP2 SMARCE1 SCCPDH BRD10 LTV1 EPRS1 UBE2N ITGA6 MYCBP2 STRBP ANAPC5 MRPL46 KIF3A EMC1 CNN3 DDX21 MTOR SSBP1 EIF3H RPL9 CCDC88A TTYH3 KLK11 ZNF585B DNAJA2 CLPX RPL28 NLGN3 CHCHD3 ACADL PLXNA2 TSN U2AF2 P4HB NAPB TOLLIP SYN1 GABRG2 MRPL2 TPT1 NDUFA6 ACTN1 SMARCD3 CCT8 GPC1 THRAP3 CDS2 DPYS MACROH2A2 YWHAB PSMD4 GJA1 CKB STT3A PCDHGC3 CTNND1 DPY30 ATP6V0D1 PUF60 ENO3 MRPL21 KARS1 ATP6V1A RUFY3 CHMP4B LEPROTL1 NDUFA13 PRRC2C CORO1B GATAD2B GNG2 PSMB4 CAPZA1 HSPE1 HP1BP3 HTT UGP2 DOCK7 SLC27A1 IARS1 AGO2 PSMD6 BANF1 NEMF NEGR1 RAB10 PRKAR1B DPM1 RPL18 PEX11B CADPS MYO6 MTCL3 TUBB SF3B1 SEPTIN11 CS TOP1 KTN1 SNRPD2 PDIA3 PSMA7 ACIN1 PDAP1 SYNCRIP ATP5F1B PRPS2 CTSD STUM IMMT COPS3 HNRNPR EIF3M XRCC1 ATP5MK DYNC1LI1 MAPRE2 SRP14 IQSEC1 PTGES3 MLEC RPN1 SH3GLB2 SNRPB2 G3BP2 PURG PRDX2 TMEM43 OLA1 SEC13 VPS26B CYB5R3 NDUFS8 HNRNPD NDUFS7 DDX17 MAT2A EMC7 VPS28 KIF1A COPS2 SMARCA4 NRCAM SRGAP3 PSMD2 NF1 GNAO1 SERPINH1 GPHN GYG2 CELF1 SURF4 AGRN CACNG1 TUBB8 HSPA12A ATP1B1 SLC25A11 DAD1 RPL13 SEPTIN3 ACLY EIF2S2 FARSB KRT1 SRSF5 TKT ERH ACTR1A FBXO2 GYS1 SRSF1 AP2M1 CNR1 HADHB GRIN1 PHGDH TRIM3 HNRNPF MRPS10 CMPK1 AHCY RPL32 ACACA AP2B1 DBN1 ITPR2 VLDLR ACTN4 SBF1 CD44 GYG1 NDUFA8 RBBP4 GDI1 RPS17 CAMK2A ACTR2 GNG3 SF3B6 DOP1A MYH11 HNRNPK NACA SEPTIN9 PSIP1 RPL35A CADM1 MRPS16 EDF1 DPYSL5 WDR1 RAB14 VPS35 CXADR COPS5 LRRC40 GLB1 SLMAP GNAI2 GNB4 FASN UBR4 SLC12A5 CYB5A RYR2 PURA RPL11 MATR3 RPL30 EIF3B SCAMP3 LSM14A SYT1 MED24 ELAVL4 TFRC RPL19 TMSB4X TENM2 TWF1 ABHD6 NDUFV1 PYCR1 TRA2B SLC1A2 STOM CFL1 RUVBL2 PRDX1 ERLIN2 GABBR1 SKIC8 MAPK8IP3 ACTL6B ATAD1 FKBP1B RPS25 TENM1 PPIG IQGAP1 GNAS RALYL PSME1 ELAVL3 TRAPPC6B DNAJC10 LRPPRC RPS8 LARS1 NDUFB6 UFL1 RPL24 MFAP1 SRSF11 CAD AIMP1 DNAJA3 MAPT FBLL1 OPA1 NOP58 PES1 G6PD TM9SF2 ANKRD46 TOP3A RELN CNOT10 AIFM1 H3C15 EMC2 ME1 LAMTOR5 CNOT9 ELMOD1 CUL1 SPTBN4 AP2A1 SDHA CCT2 SEC61G GNAZ PSMA5 RALA AARS2 CADM4 STX1A RSL24D1 MRPL24 LY6H AGO3 TECR RPL10 GPC4 CDIPT PSMB5 BTF3L4 PSMA2 FLII CDH13 TSG101 DLG4 HSPA9 NEFM HRAS MTX2 LDHB G3BP1 UGGT1 MIOS BRMS1L SNRPD1 TARS3 MBLAC2 IDH3A PREP TMOD2 ERMP1 COPG1 PRKRA PACS1 PNPLA6 MCU IMPDH2 CLASP1 CCDC141 KCNMA1 MRPS28 PGAP1 SRP68 SHMT2 NIPSNAP1 SERPINE2 GAPDH PSMD11 MYH10 GLIPR2 ACTBL2 ITGB5 NDUFV2 LMNB1 NEO1 RAP1GDS1 BCL9 WDR35 STOML2 PSMB7 PSMC2 OPCML ENO2 EIF3A RPL14 SNRPA1 HSP90B1 PSMC3 THOC7 ILF3 ERC2 COMMD3 RASGRP2 MYO1C ARPC1A CCT3 SSB GPS1 VCP ELP1 CTNNB1 PABPC4 PA2G4 CFL2 PGRMC1 RPS27L SMU1 PEA15 RPS4X MRPL44 RPS7 VPS35L PRKAR2A RTN4 SRRM2 TUBA4A PRPF38A NONO MVP NOP56 PLBD2 AMPH GOT2 AIMP2 DAP3 CAV1 PLXNA4 MYH14 ARPC1B PARP4 PDHB FAM120C FARSA DMXL2 NAP1L1 NDUFB3 CYRIA PSMB1 PFKM DSTN STAU2 RPS6 HUWE1 EBNA1BP2 ASAH1 PHF5A RNPS1 RTN1 YWHAG TUBB1 DDX5 LINGO1 PPFIA3 GCN1 MARCKSL1 PCYOX1L UPF1 GEMIN5 RPL38 RAB35 KRT9 MRPL27 ITM2B DBT NNT S100B ANAPC1 RUVBL1 NOVA1 CPSF6 SF3A3 ATP2B2 LSM8 SPTBN2 SNRPD3 PDCD6 VPS13A PNO1 FYTTD1 RPLP1 GNB2 HMG20A NSG1 SRRM1 SRSF7 HNRNPUL1 H1-2 ACO2 EEF1D SNU13 NAPA DDX6 GRIA1 TMEM50B TRIM28 EEF1A2 NCKAP1 SF3B4 LTA4H SLC25A4 GDI2 LPCAT1 TUBA1B FAM120A MRPL13 RRS1 SF3A2 TNPO2 PRP4K HDLBP PRMT1 STIP1 GPD1L PDCD6IP RPL36 RACK1 CTTN HSD17B4 MRPL12 CTBP1 ATP6V0D2 RPL27 ITGB1 GLG1 GRIA2 MAPKAP1 CAMKV TRIM2 LARP4 BABAM2 IPO5 HECTD4 SNRPC SLC2A1 MYO5A SEC23A CDC42BPA CALR BDH1 RPS21 TUBGCP2 ARCN1 PTPRO RTCA MTCH2 ATP1B2 MAP2 LETM1 GLS HEXA SLC25A3 FBL NIPSNAP2 RPL23A LUC7L2 RAB18 ACSBG1 SNRPE PHKA1 PPID FLNA ARPC5 CP NUCLEOLIN TUBB6 PCCB FXYD6 SARM1 SEPTIN7 CLTA NCAN SYT5 USP9X BZW2 BCKDK RAN TUBA1A IGF2BP3 DKC1 WDR47 PANX1 NDUFA10 SLC25A1 AP2A2 SRSF4 SMPD3 PSD3 AQR BLMH ATP2B1 KPNB1 SEC31A ATP2B4 DYNC1I2 DNER DNM3 KRT2 SUB1 NUP210 WDR37 NES GDAP1 A2M KRT10 CDC5L DSP ERGIC1 COPG2 ATXN10 PSMB6 PPP3R1 LRP2 RPS2 CAP1 GNAI3 ATP6AP2 PPIB UQCRC1 DHPS EIF4A3 MRTO4 AQP4 PYGB CAMK2G RAB21 GNG7 COPB2 LARP4B ATP2B3 ZFR FUCA1 CISD1 FAU KRT14 NOP2 EXOC6B PIN1 PURB RRBP1 PCCA ACOT7 OGDHL ATL1 PSMD7 CCT5 SARNP SDHB MYL6 MYO1B CLASP2 WDR91 SYNGR1 VPS52 EHD3 TRAPPC9 PC TPM3 PSMD5 DDX23 PGAM5 CELF2 DHX9 INA RELCH MRPS14 RPSA MYL7 APOC3 MYO18A UCHL1 NFASC MACF1 SHFL LLGL1 MARCKS CASP14 USP39 RAB3D MRPL14 NAGA DDB1 RPL22L1 RPS16 CACNA2D1 H1-0 CAPRIN1 SND1 PSMD8 NDUFA9 KRT72 DDX1 EXOC1 TRAIP CCT6B MRPS30 RARS1 ABCD3 LAP3 CUL3 RTRAF DNPEP SEH1L CORO1C DNAJC13 ATP6AP1 HSPD1 EXOC2 PLXNB2 ATP5ME CAMK2B L1CAM RAP2A BCKDHA PTPRD HERC2 CORO2B ATP6V1H VSNL1 HSP90AA1 DST DPYSL2 RPL5 CCDC47 SYT11 MRPL43 NACAD CCT4 NDUFAF4 PLEC SF3B2 ATP8A1 PSMD1 TPI1 CCT6A DYNC1LI2 CCAR2 HK1 ATP13A1 STXBP1 YBX1 SLC25A12 RPL27A ATP6V0A1 GDAP1L1 HYOU1 ARMC8 WASF1 ELAVL1 LRRC59 PRPF8 MRPS35 TP53BP1 ATP5F1D DCD EEF2 DCTN4 H4C1 CSNK2A2 GABBR2 ANK2 NUMA1 ATP2C1 AHNAK RPS18 LIMA1 ARL6IP5 PDIA6 CCDC81 HNRNPL SNRPF NDUFA12 HNRNPM ALDH18A1 SEC61A2 MRPL4 SMARCC1 ATP2A2 NARS1 ADD1 LAMTOR1 CDH2 NCAM1 HNRNPC PCDH1 GAR1 CEP170 BRK1 PNN RAB3C TUBB2B PIGS AP3B2 PRKAR1A TBC1D24 RPL21 EIF6 PRDX3 ENY2 IK ATP6V1G1 KIDINS220 PABPN1 USE1 GNB1 EDNRA RPS20 PSMC5 H1-5 TLN1 ITM2C HNRNPU CADM2 NUDT21 TMX4 IST1 RPS28 VDAC3 ARFGEF3 CTNNA2 MPC2 MRPS22 ARHGAP1 COPA AGPAT1 NPM1 SFXN5 VARS1 ITPR1 ARGLU1 RPLP2 TRAPPC12 EVI5L TFG HNRNPA0 ZBTB20 RPS14 PSMD14 AGO1 SFPQ YWHAZ CHTOP DYNLRB1 TMEM132A RCN2 SPAG9 SLC6A11 OSTC GANAB VAC14 ACAD9 NLGN2 AP2S1 AKAP8L TMED2 YWHAH PPIE FLNC TCP1 COX5A HSP90AB1 CACNA2D3 ATP1A1 IGSF3 BIRC6 ARHGDIA AP3D1 AP1B1 RTN3 RABGAP1 PLPP3 GABARAPL2 TENM3 CLIP2 TMPRSS5 DLD CASK RPL15 RPL7 SFN ATP1A2 PSMC1 KRT77 ETF1 SMARCB1 HNRNPAB EIF3F CUL5 LSAMP DYNLT1 STRN LUC7L3 LIG3 CORO1A GPD2 ILF2 NDUFAB1 SLC17A7 SDCBP DYNC1I1 PACSIN1 STMN2 COPE MDH2 ACTG1 DLAT MRPL23 NFKBIE TPD52 TUBB4A GNA11 YBX3 SQSTM1 CHMP3 ELAVL2 YWHAE DGKZ DDX3Y NDUFS1 RPS23 ASPHD2 ARFGEF1 GAD2 GRM5 ALDH2 SLC25A6 URB2 RPL7A ZNF622 H3C1 EIF3E NSA2 DYNC1H1 CKAP4 S100A9 GEMIN2 TEP1 ASTN1 CTNNA1 SEC22B KPNA4 RPS29 KLC1 ACTR10 MRPL49 LMAN1 COPS4 BTBD17 USP5 SECISBP2L MLF2 IPO7 ARPC5L BTF3 HNRNPA3 FLNB SF3B5 DDOST MYH9 KRT5 PARP1 EEF1E1 SLC4A4 RPS3 FBXO24 ADD2 ACTR3 SCAMP5 HSPA5 DSG1 TMOD1 HNRNPDL ELOB CENPV LONP1 PSMA6 XPO7 ARPC2 BCLAF1 DNAJC5 SYNM PCBP1 RHOB TUBGCP3 ALDOA RPS12 SF3A1 SEPTIN6 NCBP1 CLTB SEC61B DDX39B PRKACB PHB2 ATP1A3 SRSF3 MYEF2 FH LSG1 EIF3J CSE1L PDHA1 RPL37A CKAP5 CARS1 TRAPPC3 EXOC7 STAU1 CD47 GIT1 ANXA5 S100A13 RPS13 TBC1D32 GPRIN1 KCMF1 SCPEP1 KLC2 PDE2A VANGL2 ELMO2 PTPRF REEP5 DCLK2 ABAT MSI2 ALDOC SNRNP200 DCLK1 HERC1 MBOAT7 NSF DRG1 PPIL1 NOS1 AADACL2 NEFH LDHA SRCIN1 BCAS2 RAB3A RPN2 PDHX KIF21B MECP2 FLOT1 WDR26 SLC25A5 BMS1 VDAC2 UBL5 PTPRS CALML5 NRXN2 CAPZA2 PFN1 EFTUD2 NDUFS3 ATP6V1C1 RPS9 SCN2A TOMM70 PSMC6 SNW1 ATP5PO KRT16 DCTN3 DLST IFRD1 EPHA5 RBM8A FRY PSMB2 ERLIN1 RBM39 NRXN1 NMD3 CAMK2D EIF3K AARS1 PTK2B PSMD3 UBTF FRYL MRPS23 ACSL6 SRSF6 COPB1 GPC6 CNTN1 TUBB3 GPI SPTAN1 SEPTIN5 DOCK3 PRPF6 CSPG5 CACNA2D2 ATP6V1F HSPA8 KCTD12 DHX15 SYNGAP1 LACTB GABRB3 CLINT1 GSN CYFIP2 RPS11 ROGDI RPL6 PSMD13 CDK5RAP3 PRPS1 RAB6B LTN1 MRPL16 ARPC3 DCTN2 CCDC158 ALDH6A1 H2BC26 PLCB1 TOP2B NOVA2 UQCRC2 SYP RPS15A HGS TUFM MAP1A PPP2R5E DDX3X DNM1 APP MACROH2A1 SNAP25 APLP2 DAB2IP ADRM1 RPL23 PRXL2A LMNA RAB31 NEFL TOMM22 AP1M1 MRPL19 SV2A ALYREF ALDH1L1 EEF1B2 BAG2 PTN IDH3B S100A16 MTA1 LGSN TF SLC1A3 RPL12 ADAM22 S100A6 RPL31 EIF3L RPS3A VIM TUBB2A GNAQ STRN4 DARS1 CDC42 RPL3 LMNB2 SSR4 SLC38A1 FLOT2 VAPA LAMTOR2 PRMT5 MRPS9 SERBP1 CAVIN1 SYN2 SAMM50 ENO1 CYC1 HSPH1 SAP18 PLPPR4 CAPZB DHX30 GNAI1 TMED10 GABRA2 LSM2 KIF2A RPL4 NDUFS2 EIF2S1 RANBP9 FTH1 CANX SPG11 RPL18A PAFAH1B1 CNIH4 NCAM2 DCX PTGFRN LARP1 SNRPA MRPL39 KRAS SFXN1 MRPL11 XPO1 RPS15 MRPL38 SMARCC2 NDUFB8 TARS1 CAPN2 GRIN2B CAND1 NDUFA7 UBA1 CYFIP1 SMARCD1 BPTF CRMP1 GPM6B LRP1 BRIX1 ELOC ABCF2 SLC8A1 SLC25A20 AKAP7 ZC3H15 RBM25 TTC13 DNAJA1 HNRNPH1 PSMA1 GTPBP4 EIF3G RPL35 FLG2 DPYSL3 CLTC MON2 PSMA3 IPO9 ITGAV KRT17 PCM1 ATP5F1A PHB1 ACTB ATP6V1B2 VTN SNAP91 SRP54 IDH1 PPP1R9B LUC7L RALY SNCB VDAC1 RAB7A EHD1 MDH1 SF3B3 MRPL48 SRPK1 POR SCAMP1 HEPACAM DPYSL4 TUBB4B SLC25A29 GOLM2 EIF4G1 RPS19 PSMC4 GET3 PDZD2 EXOC4 PRKAR2B TOM1L2 UBR5 COXFA4 PRPF19 FARP1 YARS1 NTRK2 PSMA4 IGSF21 RPS27 NEDD4 OGDH VAPB RPL8 DPP6 NDUFA11 PRDX4 STX1B ATP6V1D RPS5 TRA2A PCYOX1 SDC4 STRAP MCCC2 MAP1B VAT1 CNOT1 ANXA6 TNC CSTA HSPA4 NBEA ACTR1B PKM SKP1 PRPSAP1 AMPD2 MKNK1 GLDC NOB1 UFM1 MAEA ATP5F1C PSMB3 EXOC5 VGF GRM3 NCDN NDRG4 CADM3 GLUL HNRNPH2 WDR7 OTUB1 ATP9A ITFG1 TLN2 EIF3I IDH2 GPM6A TM9SF3 NDUFB10 YWHAQ NTM OCIAD2 SNRNP70 PTBP1 KIF5B ETFDH FSCN1 RTCB MRPL30 SCFD2 EMC8 PLD3 CPE EEF1G BIN1 KRT6C TPP2 PRPF40A DNM1L PSMD12 ACSBG2 MRPL15 GID8 RPL10A RPS24 AGPAT4 RPL22 SFXN3 SSR1 PTBP2 ARHGEF7 TNRC6B PDCD4 GFAP NDUFS4 SRP72 PAICS CDC23 PPP2R1A MRPL41 MRPS25 RBBP7 SLC25A13 MRPL47 RPL34 CRYAB CCT7 S100A8 UQCRQ BZW1 ECH1 MOV10 ATP5PD
